Source: Rummagene, which extracts columns of genes from supplementary tables. Genes are given as human symbols even where the study used another organism, and not in the table's order.

Genes (7): MMP2, MMP7, ADAM17, MMP1, MMP14, MMP9, MMP3
Column: 1471-2407-13-429-S1.docx-0-MMP
Caption: The expression of MMP-**1**  Additional file 1: Table S1Gene specific primers and probes. UPL (Universal Probe Library) probes were purchased from Roche  Click here for file

Paper: PMC3848934
